Paper: PMC11203986
Source: Rummagene, which extracts columns of genes from supplementary tables. Genes are given as human symbols even where the study used another organism, and not in the table's order.

Column: ijms-25-06403.nxml-Table_1-Histone_Chaperones
Genes (9): APLF, C1QBP, CHAF1A, CHAF1B, DAXX, HIRA, NPM1, ST13, SUPT6H
